Paper: PMC11257398
Gene lists read by software from the paper's tables and supplementary files (Rummagene). Names were converted to human gene symbols, whatever the organism studied; row order is not kept.

Column: ppat.1010785.s015.xlsx-GEX-Cluster_id; ppat.1010785.s015.xlsx-ATAC-Cluster_id
Genes (6): C2, C3, C4A, C5, C6, C7
